Gene lists read by software from the paper's tables and supplementary files (Rummagene). Names were converted to human gene symbols, whatever the organism studied; row order is not kept.

Genes (18): TGIF1 OLFM2 USP22 EXT1 TIMP3 DRAM1 ICA1 CNP MMP26 RANBP3 PCDHGB6 PRPSAP1 YAP1 VGLL4 ZNF778 CCT7 PIK3CG ST3GAL6
Column: 41598_2022_Article_15304.nxml--Genes
Caption: of the 84 unique genes overlapped in both the datasets. These 18 genes (Table **2**)  Differentially methylated events across three familial T1D overlapped with differentially expressed genes of published T1D datasetsEXT1ICA1PIK3CGControl down vs T1DPCDHGB6Control up vs T1DST3GAL6VGLL4CCT7RANBP3OLFM2TGIF1PRPSAP1ZNF778MMP26YAP1CNPUSP22Control up vs T1D 4 month after onsetDRAM1TIMP3

Genes (52): ICA1 ABCA13 GPR68 PCDHGB6 TMEM186 PIK3CG POFUT3 ZIK1 EXT1 CDYL YAP1 OLFM2 ZNF778 TGIF1 LOC730098 WDR91 FMNL2 PRPSAP1 BOC TIMP3 PPP1R17 CNP KMT2C SYT13 CCT7 CDK20 PLEKHG7 CCNL1 RANBP3 ZNF274 ZNF423 CD164 FAM24A VGLL4 CCDC180 AMOTL2 FGF1 ST3GAL6 DRAM1 CDPF1 CEP164 LINGO2 LYZL1 MAPK4 CIAO3 MMP26 NLRP5 RYBP USP22 TMEM170B SARAF VIRMA
Column: 41598_2022_15304_MOESM7_ESM.xlsx-TableS2-Supplemental_Table_S2_Unique_differentially_methylated_84_genes_across_the_three_familial_T1D
Caption: DMC and DMR (tiles and truseq regions) mapped to 84 unique genes (Supplementary Table **S2**)  Supplementary Information 7

Genes (35): ZNF778 PCDHGB6 RANBP3 CCT7 TGIF1 AMOTL2 CDK20 RYBP VIRMA CCNL1 CDYL ICA1 LINGO2 EXT1 FGF1 MMP26 PIK3CG FAM24A ZNF274 BOC ST3GAL6 CD164 PPP1R17 OLFM2 TMEM186 TMEM170B CIAO3 VGLL4 PRPSAP1 MAPK4 CCDC180 LYZL1 WDR91 NLRP5 YAP1
Column: 41598_2022_15304_MOESM6_ESM.xlsx-Single_BP-Unnamed_9
Caption: hypo- methylation in T1D versus healthy individuals across the three T1D families (Supplementary Table **S1**)  Supplementary Information 6

Genes (21): WDR91 TIMP3 ICA1 CDYL ZNF423 KMT2C CNP ABCA13 CDPF1 POFUT3 USP22 VIRMA FMNL2 GPR68 MMP26 CEP164 LOC730098 DRAM1 SARAF CD164 PLEKHG7
Column: 41598_2022_15304_MOESM6_ESM.xlsx-Tiles-Unnamed_8
Caption: hypo- methylation in T1D versus healthy individuals across the three T1D families (Supplementary Table **S1**)  Supplementary Information 6

Genes (14): CEP164 VIRMA ZIK1 CDYL ZNF423 TIMP3 ICA1 SARAF POFUT3 ABCA13 CD164 BOC MMP26 SYT13
Column: 41598_2022_15304_MOESM6_ESM.xlsx-Truseq-Unnamed_8
Caption: hypo- methylation in T1D versus healthy individuals across the three T1D families (Supplementary Table **S1**)  Supplementary Information 6

Paper: PMC9247163
